Paper: PMC8604800
Source: Rummagene, which extracts columns of genes from supplementary tables. Genes are given as human symbols even where the study used another organism, and not in the table's order.

Column: mmc1.docx-2-
Genes (16): RPS20 RPS19 RPS15 RPS17 RPS27 RPS18 RPS5 RPS13 RPS21 RPS24 RPS26 RPS23 PSMD1 RPS25 RPS28 RPS16

Column: mmc1.docx-5-
Genes (18): RPS13 RPS27 RPS20 RPS24 PSMD1 RPS23 RPS5 RPS17 RPS15 RPS18 RPS19 RPS16 RPS29 RPS21 RPS28 RPS26 FAU RPS25
